Paper: PMC12462470
Source: Rummagene, which extracts columns of genes from supplementary tables. Genes are given as human symbols even where the study used another organism, and not in the table's order.

Column: 41467_2025_63329_MOESM5_ESM.xlsx-Supplementary_Data_2-Unnamed_3
Genes (14): THBD, GFRA2, BCL2L11, BMP7, CXCR5, KLHL6, DTX1, BCL6, BACH2, SOCS3, EML1, CXCR4, SERPINA9, TAGAP
